Paper: PMC8501536
Source: Rummagene, which extracts columns of genes from supplementary tables. Genes are given as human symbols even where the study used another organism, and not in the table's order.

Column: 13023_2021_2025_MOESM1_ESM.xlsx-Sheet2-Gene
Caption: molecular diagnosis was established in 42.0% of patients (228/543). Diagnostic variants were identified in 7**1**  Additional file 1. Variants in non-diagnostic cases with suspicious VUSes
Genes (32): ACAN, ADAMTSL2, ALPL, ANKRD11, COL10A1, COL11A2, COL5A1, COMP, CREBBP, DLL3, DYNC2H1, EFTUD2, EVC2, FGFR3, FLNB, GNAS, HSPG2, IHH, LTBP3, NPR2, PDE4D, PGM3, PHEX, POC1A, PRKAR1A, SHOX, SLC26A2, SOX9, TRPS1, TRPV4, TTC21B, WNT5A

Column: 13023_2021_2025_MOESM3_ESM.xlsx-Skeletal_Dysplasia_Core_Panel-Skeletal_Dysplasia_Core_Panel_113_genes
Caption: panel received by this patient that are encompassed within the CNV (see Additional file **3**)  Additional file 3. Panel gene content and targeted non-coding variants
Genes (102): ACP5, ADAMTS10, AGPS, ALPL, ANKH, BMP1, BMPR1B, CA2, CANT1, CCN6, CDC6, CDKN1C, CDT1, CHST3, CLCN7, COL10A1, COL11A1, COL11A2, COL1A1, COL1A2, COL2A1, COL9A1, COL9A2, COL9A3, COMP, CRTAP, CSPP1, CTSK, CUL7, CYP27B1, DHCR24, DLL3, DVL1, DYM, DYNC2H1, EBP, EIF2AK3, ENPP1, ESCO2, EVC, EVC2, FAM20C, FGF23, FGFR1, FGFR2, FGFR3, FKBP10, FLNA, FLNB, GDF5, GNPAT, HSPG2, IFT140, IFT172, IFT80, IHH, INPPL1, KAT6B, LBR, LIFR, LMX1B, LTBP2, MATN3, MMP9, MYO18B, NEK1, NPR2, OBSL1, ORC1, ORC4, ORC6, P3H1, PAPSS2, PCNT, PEX7, PHEX, PISD, PLOD2, PLS3, PPIB, PTH1R, ROR2, RUNX2, SERPINF1, SERPINH1, SLC26A2, SLC34A3, SLC39A13, SMAD4, SMARCAL1, SOX9, TCIRG1, TGFB1, TNFRSF11A, TNFRSF11B, TRPV4, TTC21B, VDR, WDR19, WDR35, WNT5A, XYLT1

Column: 13023_2021_2025_MOESM3_ESM.xlsx-Comp_Skeletal_Dysplasia_Panel-Comprehensive_Skeletal_Dysplasia_and_Disorders_Panel_251_genes
Caption: panel received by this patient that are encompassed within the CNV (see Additional file **3**)  Additional file 3. Panel gene content and targeted non-coding variants
Genes (227): ACP5, ACVR1, ADAMTS10, ADAMTS17, AGPS, AIFM1, AKT1, ALPL, ALX3, ALX4, AMER1, ANKH, ANO5, ARHGAP31, ARSB, ATP6V0A2, B4GALT7, BGN, BHLHA9, BMP1, BMP2, BMPER, BMPR1B, BPNT2, CA2, CANT1, CASR, CCN6, CDC45, CDC6, CDKN1C, CDT1, CHST14, CHST3, CHSY1, CKAP2L, CLCN5, CLCN7, COL10A1, COL11A1, COL11A2, COL1A1, COL1A2, COL27A1, COL2A1, COL9A1, COL9A2, COL9A3, COMP, CREBBP, CRLF1, CRTAP, CSPP1, CTSK, CUL7, CYP27B1, DDR2, DHCR24, DLL3, DLL4, DLX3, DMP1, DOCK6, DVL1, DYM, DYNC2H1, DYNC2I1, DYNC2I2, EBP, EFNB1, EFTUD2, EIF2AK3, ENAM, ENPP1, EOGT, EP300, ESCO2, EVC, EVC2, EXT1, EXT2, EXTL3, EZH2, FAM111A, FAM20A, FAM20C, FANCB, FANCC, FBN1, FBN2, FGF23, FGFR1, FGFR2, FGFR3, FKBP10, FLNA, FLNB, GALNT3, GDF5, GLI3, GNAS, GNPAT, GPC6, HDAC8, HOXD13, HSPG2, IDUA, IFT140, IFT172, IFT43, IFT80, IHH, INPPL1, KAT6B, KIF22, KIF7, KMT2A, LBR, LEMD3, LIFR, LMNA, LMX1B, LONP1, LRP4, LTBP2, LTBP3, MAFB, MATN3, MESP2, MGP, MMP13, MMP2, MMP9, MYCN, MYO18B, NANS, NEK1, NFIX, NIPBL, NKX3-2, NOG, NPR2, NSD1, NSDHL, OBSL1, ORC1, ORC4, ORC6, OSTM1, P3H1, PAPSS2, PCNT, PCYT1A, PDE4D, PEX7, PGM3, PHEX, PISD, PLOD2, PLS3, POLR1D, POR, PPIB, PRKAR1A, PTDSS1, PTH1R, PTHLH, PTPN11, PYCR1, RAB33B, RECQL4, ROR2, RUNX2, SACK1H, SERPINF1, SERPINH1, SETBP1, SF3B4, SH3BP2, SH3PXD2B, SKI, SLC26A2, SLC29A3, SLC34A3, SLC35D1, SLC39A13, SLCO2A1, SMAD3, SMAD4, SMARCAL1, SMC1A, SMC3, SNX10, SOST, SOX9, SP7, STAMBP, TBX15, TBX3, TBX4, TBX6, TCF12, TCIRG1, TCOF1, TCTN3, TGFB1, TGFB2, TGFB3, TGFBR1, TGFBR2, TMEM38B, TNFRSF11A, TNFRSF11B, TNFSF11, TP63, TRPS1, TRPV4, TTC21B, TWIST1, TYROBP, VDR, VIPAS39, WDR19, WDR35, WNT1, WNT5A, XYLT1

Column: 13023_2021_2025_MOESM3_ESM.xlsx-Comp_Skeletal_Growth_Dis_Panel-Comprehensive_Growth_Disorders_and_Skeletal_Dysplasias_and_Disorders_Panel_374_genes
Caption: panel received by this patient that are encompassed within the CNV (see Additional file **3**)  Additional file 3. Panel gene content and targeted non-coding variants
Genes (337): ACP5, ACVR1, ADAMTS10, ADAMTS17, AGPS, AIFM1, AKT1, ALPL, ALX3, ALX4, AMER1, AMMECR1, ANKH, ANO5, ARCN1, ARHGAP31, ARID1A, ARID1B, ARSB, ATP6V0A2, ATR, B4GALT7, BCS1L, BGN, BHLHA9, BMP1, BMP2, BMPER, BMPR1B, BPNT2, BRCA2, BRIP1, CA2, CANT1, CASR, CBL, CCDC47, CCDC8, CCN6, CCNQ, CDC45, CDC6, CDH11, CDKN1C, CDT1, CEP152, CEP63, CHST14, CHST3, CHSY1, CKAP2L, CLCN5, CLCN7, COL10A1, COL11A1, COL11A2, COL1A1, COL1A2, COL27A1, COL2A1, COL3A1, COL5A1, COL5A2, COL9A1, COL9A2, COL9A3, COMP, CPAP, CREB3L1, CREBBP, CRLF1, CRTAP, CSPP1, CTSK, CUL7, CYP27B1, DDR2, DHCR24, DHCR7, DHODH, DLL3, DLL4, DLX3, DLX5, DMP1, DOCK6, DONSON, DVL1, DYM, DYNC2H1, DYNC2I1, DYNC2I2, DYNLT2B, EBP, EFNB1, EFTUD2, EIF2AK3, ENAM, ENPP1, EOGT, EP300, ERCC4, ESCO2, EVC, EVC2, EXT1, EXT2, EXTL3, EZH2, FAM111A, FAM20A, FAM20C, FANCA, FANCB, FANCC, FANCE, FANCF, FANCG, FANCI, FANCL, FANCM, FBN1, FBN2, FGD1, FGF10, FGF23, FGFR1, FGFR2, FGFR3, FKBP10, FLNA, FLNB, FN1, GALNT3, GDF5, GHR, GHRHR, GHSR, GLI2, GLI3, GNAS, GNPAT, GPC6, HDAC8, HESX1, HOXD13, HRAS, HSPG2, IDUA, IFITM5, IFT140, IFT172, IFT43, IFT52, IFT80, IGF1, IGF1R, IGFALS, IHH, INPPL1, INSR, IRS1, KAT6B, KIF22, KIF7, KMT2A, KYNU, LARP7, LBR, LEMD3, LHX3, LHX4, LIFR, LMNA, LMX1B, LONP1, LRP4, LTBP2, LTBP3, LZTR1, MAFB, MAP2K1, MAP2K2, MAP3K7, MATN3, MBTPS2, MESP2, MGP, MMP13, MMP2, MMP9, MYCN, MYO18B, NANS, NEK1, NFIX, NIPBL, NKX3-2, NOG, NOTCH1, NPR2, NRAS, NSD1, NSDHL, OBSL1, ORC1, ORC4, ORC6, OSGEP, OSTM1, OTX2, P3H1, PALB2, PAPSS2, PCNT, PCYT1A, PDE3A, PDE4D, PEX14, PEX19, PEX7, PGM3, PHEX, PISD, PITX1, PITX2, PLOD2, PLS3, POC1A, POLA1, POLR1D, POP1, POR, POU1F1, PPIB, PPP3CA, PRKAR1A, PRMT7, PROP1, PTDSS1, PTH1R, PTHLH, PTPN11, PUF60, PYCR1, RAB33B, RAD51C, RAF1, RASA2, RBBP8, RECQL4, RIT1, ROR2, RRAS, RSPRY1, RTTN, RUNX2, SACK1H, SALL4, SEC24D, SERPINF1, SERPINH1, SETBP1, SF3B4, SGMS2, SH3BP2, SH3PXD2B, SHOC2, SKI, SLC26A2, SLC29A3, SLC34A3, SLC35D1, SLC39A13, SLCO2A1, SLX4, SMAD3, SMAD4, SMARCA2, SMARCAL1, SMARCE1, SMC1A, SMC3, SNX10, SOS1, SOST, SOX11, SOX3, SOX9, SP7, SPARC, SRCAP, STAG2, STAMBP, TALDO1, TBX15, TBX19, TBX2, TBX3, TBX4, TBX5, TBX6, TCF12, TCIRG1, TCOF1, TCTN3, TENT5A, TGFB1, TGFB2, TGFB3, TGFBR1, TGFBR2, TMEM38B, TNFRSF11A, TNFRSF11B, TNFSF11, TONSL, TOP3A, TP63, TRIM37, TRMT10A, TRPS1, TRPV4, TTC21B, TWIST1, TYROBP, VDR, VIPAS39, WDR19, WDR35, WNT1, WNT5A, WNT7A, XRCC2, XRCC4, XYLT1, XYLT2

Column: 13023_2021_2025_MOESM3_ESM.xlsx-Targeted_non-coding_variants-Gene
Caption: panel received by this patient that are encompassed within the CNV (see Additional file **3**)  Additional file 3. Panel gene content and targeted non-coding variants
Genes (91): AIFM1, ALPL, ANKH, BCS1L, BMP1, BMPR1B, BRCA2, BRIP1, CANT1, CASR, CCN6, CDKN1C, CEP152, CLCN7, COL11A1, COL1A1, COL1A2, COL2A1, COL3A1, COL5A1, COL5A2, CREBBP, CRTAP, CTSK, CUL7, DONSON, DYNC2H1, EFNB1, EP300, ESCO2, EVC, FANCA, FANCC, FANCD2, FANCI, FANCL, FBN1, FBN2, FGD1, FGFR2, FLNA, GH1, GHR, GHRHR, GNAS, HSPG2, IDS, IFITM5, IFT122, IFT140, LHX4, LMNA, LMX1B, LZTR1, NF1, NIPBL, NSDHL, OSGEP, PALB2, PEX7, PHEX, PITX2, PLS3, POLA1, POR, PRKAR1A, PROP1, PTH1R, PTPN11, RBBP8, RBM8A, RTTN, SERPINF1, SHOX, SLC26A2, SLC29A3, SOX9, STAMBP, TBX2, TBX3, TBX5, TBX6, TCF12, TCIRG1, TGFB3, TGFBR2, TRIM37, TRPS1, TWIST1, WDR35, XRCC4

Column: 13023_2021_2025_MOESM2_ESM.xlsx-Prenatal_diagnostic_variants-Gene
Caption: Diagnostic yield was significantly higher among fetal samples (59.0%, n = 5**2**)  Additional file 2. Diagnostic prenatal variants
Genes (17): ALPL, COL11A1, COL11A2, COL1A1, COL1A2, COL2A1, CRTAP, DYNC2H1, ESCO2, EVC2, FGFR2, FGFR3, FLNB, GLI3, SLC26A2, SOX9, TRIP11
